Paper: PMC2262094
Source: Rummagene, which extracts columns of genes from supplementary tables. Genes are given as human symbols even where the study used another organism, and not in the table's order.

Column: 1471-2199-9-3.nxml--Gene_name
Caption: T-bet, GATA3, granzyme A and B, granulysin and perforin were designed using the Oligo **4**  ABI inventoried Taqman® gene expression assaysCDKN1BHPRT-ABICD3DIL-1βIL-2IL-4IL-5IL-6IL-17IL-27IFN-βTNFαCXCL14CX3CL1APNAPN-R1APN-R2NFATC3CYR61Ku70Ku80MAN1A2EomesoderminRHAMMRhoGTPAse1RhoGTPAse2TLR3TLR4TLR7TLR8TLR9MYD88TRAF3TRAF6IRF3IRF7MAPK8MAPK14STAT1SOCS-3AP-1HSP70LamininCollagen ICollagen IIICollagen IVMMP2MMP8MMP9TIMP1TIMP4uPAGDF15CD62ECD56
Genes (38): CCN1 MMP2 IRF3 STAT1 MAN1A2 TIMP4 SELE TLR4 CDKN1B SOCS3 TLR3 IL6 TRAF6 IL2 IL5 IRF7 MMP9 IL27 MMP8 TLR8 IL4 HMMR NCAM1 GDF15 TIMP1 TRAF3 MYD88 CXCL14 NFATC3 CD3D HSPA1A TLR7 TLR9 IL17A ANPEP MAPK14 CX3CL1 MAPK8
